Paper: PMC12711295
Gene lists read by software from the paper's tables and supplementary files (Rummagene). Names were converted to human gene symbols, whatever the organism studied; row order is not kept.

Column: tpa-110-e116.nxml-TABLE_2-Gene; tpa-110-e116.nxml-Table_5-Unnamed_0
Genes (16): CHGA, NKX6-1, PPY, PDX1, NKX2-2, MAFA, NEUROG3, SLC2A2, GCG, NEUROD1, GHRL, MAFB, SST, SOX17, INS, NANOG

Column: tpa-110-e116.nxml-TABLE_3-Gene
Genes (9): TBP, POLR2A, INS, CCL22, GCG, PDX1, IAPP, SST, NKX6-1
